Paper: PMC7873751
Gene lists read by software from the paper's tables and supplementary files (Rummagene). Names were converted to human gene symbols, whatever the organism studied; row order is not kept.

Column: main.nxml--Protein_symbol
Caption: EGFR-MAPK8, WNT5A-JUN, and EGFR-JUN exhibited significant (p < 0.05) co-occurrence in breast cancer samples (**Table 3**)  Mutual exclusivity analysis of selected genes in metastatic breast cancer studyJUNTP53IL6MAPK8EGFRAKT1WNT5A
Genes (20): MAPK8, AKT1, MYC, JUN, PIK3R1, IL6, ICAM1, STAT3, CXCL8, IGF1, EGFR, CCND1, INS, TP53, ESR1, IL4, MAPK14, IL10, IL1B, TNF

Column: main.nxml--A
Genes (7): MAPK8, JUN, IL6, WNT5A, ESR1, EGFR, AKT1

Column: main.nxml--B
Genes (7): WNT5A, TP53, IL6, JUN, MAPK8, EGFR, AKT1

Column: mmc1.xlsx-Table_S1-Unnamed_1
Caption: Supplementary data 1
Genes (11): ESR1, GAPDH, TYRP1, MMP9, TP53, BCL2, PROM1, PCNA, POU5F1, BAX, ALDH1A1

Column: mmc1.xlsx-Table_S2-Unnamed_1
Caption: Supplementary data 1
Genes (16): ESR1, RAPGEF1, SHBG, AKR1C1, APOB, KANSL3, CYP1B1, CYP1A2, CYP19A1, HMOX1, BDNF, LDLR, PPARA, ESR2, ABCB1, CCL2

Column: mmc1.xlsx-Table_S3-Unnamed_6
Caption: Supplementary data 1
Genes (904): THRB, NR1H4, L3MBTL1, TRPM7, TFRC, PLK3, BAD, CA9, SPP1, LAMA3, VCL, MACC1, PTPN2, DNMT3B, AURKA, LPAR1, BMPR2, IGFBP5, SQSTM1, ALDH1A1, UBR5, NFKB1, TSC2, ANPEP, CASP3, DCLK1, GPER1, KDM1A, SFRP2, POSTN, DYRK2, IL10, HMGB2, SHC1, CCND2, SP1, TWIST1, HDAC8, TSC1, NGF, ZEB2, NFATC1, PRKAB1, CDH11, CTH, CXADR, S1PR3, ACVR1, FOXC1, PCID2, MAPK13, KLF4, GLUD1, CTAG1B, ADIPOR2, CSK, PTK2, SPRY1, RAC2, MDM2, APEX1, SOX2, CCN3, HMGA1, BACE2, NUCLEOLIN, HGF, WWP2, LRP6, SMAD4, CLDN3, DHX9, TAP1, TP53, ARRB1, LCOR, FBXL14, RORC, GDF3, SLC2A1, CTSL, SLC9A1, CD99, MAP3K8, ITGA4, AGTR1, SMARCA4, BMP6, TIMP2, WWTR1, PKM, TNF, DLL4, CHEK1, CARM1, SMAD7, CTNNB1, ESRRA, OLFM4, CORO1C, AHR, EPCAM, HSP90AA1, C3, PDGFRA, SERPINB2, TMSB4X, IHH, BSG, RBFOX2, STAT3, NAMPT, HOXA5, ABCC1, PTPRK, MAP3K5, TXN, FANCA, PRKCD, PTPRZ1, EZH2, GFER, CXCL10, ALDH1A3, FPR1, CD274, FGF4, TGFBR2, CDK1, SIRT7, REST, DDB2, GJA3, IGF1, BCL2, PIWIL4, BDNF, CCR7, E2F1, PRKN, KDR, FOXP3, IL15, IFNG, KDM2A, GAS6, ENPP2, ESRRB, CCN1, CD4, KDM6B, TGFBR3, BHLHE40, SERPINF1, TNFRSF1B, PPARG, CXCR3, SIPA1, DRD2, SOX1, ABCC2, CSNK2A1, BIK, USP7, WWOX, RUNX1, PUM2, ERN1, EGR1, HTT, NNMT, WIF1, GDF11, VIM, ABCB5, TEAD1, CDKN1C, ARHGDIA, HSPA5, HDGF, APAF1, PSMD10, SOCS1, NEK2, HAX1, ACKR3, IBSP, ITGA9, WNT5A, MT-ND3, TRAF4, NGFR, SRSF3, CDKN1B, AGER, NF1, DMBT1, MSI2, TGFB3, ELK1, GPSM2, ERBB3, TGM2, GDNF, ITGAV, MYC, BMP2, SENP1, BRCA1, WNT10B, MAP1LC3A, SRA1, KDM6A, ROR1, KAT5, WNT5B, INHA, FGF2, CCR5, PREX1, MIF, NTN1, ATM, KRT5, LAMC2, ADIPOR1, ID2, NOTCH1, IL4, ERBB2, AXL, XRCC4, NR5A2, DKK1, PDGFA, BIRC6, KIT, ITGB1, NOD1, IL11, PRDM14, IL18, DPP4, HMMR, CTLA4, SLC6A4, MMP1, GIT1, NOG, ITGA2, ETS1, YAP1, TERT, BMP7, MET, ATAD3A, MYBBP1A, AR, ACLY, LIN28B, CDH5, KLF6, SF3B1, PCNA, ADRB2, CFTR, EPHB4, ABCG2, GAS7, CCN2, RARA, CCL3, PRL, IQGAP1, PDGFB, DGCR8, KAT2B, FOXA2, INSR, IKBKB, IL6R, SEMA3C, PROM1, CXCR4, MACROH2A1, PHF20L1, ISL1, RICTOR, CDK6, FBXO5, BMX, CXCL12, INS, PTCH1, SERPINE1, SKI, TP63, CENPA, ADIPOQ, ADORA3, SEMA3F, PITX2, KRAS, FLT1, MYD88, SCD, CYP19A1, BBC3, PIK3R1, CEBPB, ATF5, PCLAF, LIF, LIN28A, ETS2, TCF4, SOX17, WNT1, SUMO1, KRT18, FASLG, C1QA, AKT1, PFKFB3, SHH, FABP7, FANCD2, CD200R1, LYN, SMAD3, HOXA9, MAGEC1, EPO, MSI1, PTGS2, GZMB, HDAC1, CASP9, RHOA, NES, TNFAIP3, ABCC4, REL, ANGPT1, IL5, MT-CO2, EPAS1, NEUROD1, FUT4, SOX11, FOXM1, RBL1, SNAI2, SCUBE2, RELB, ELK3, KCNH1, GSK3B, PRKCA, BRAT1, NEDD9, CD200, RAD9A, IGF2BP1, MAP3K7, MMP14, CDH1, IGFBP2, APOA1, TGFB2, VHL, DKK3, IRS2, IL6, CXCR2, CBFB, IGF1R, FGFR3, USP22, CTDSP1, CD40LG, TNC, PPARGC1B, SCN5A, EPHA2, NOTCH2, SCO2, ESRRG, FGF21, LILRB1, EPHA4, HOXA10, EGF, TNFRSF11A, IL6ST, POU5F1, STAT5B, BGLAP, PML, SMAD6, JUN, PIM1, CSF3, OLIG2, IL17A, CXCL9, COL3A1, NKX6-1, MMP13, VEGFA, PIK3CG, PARP1, HK2, CDX2, SPARC, HOXA1, IL7, HDAC6, ICAM1, LMO4, CCNA1, TUBA1A, MAPK8, PRKD3, HLA-A, PTGER2, NOD2, CAVIN1, SFRP1, LIFR, TCF12, PHLDA1, ARID3B, C5, PPP1R9B, YES1, NRG1, ROR2, SOX9, G6PD, USP44, MAPKAPK2, OSM, XIAP, F3, KEAP1, PIWIL2, DDX3X, ROCK1, TNFSF10, NUP98, MTOR, CCL5, PLK1, HMGA2, TRIM28, P2RX7, GPM6B, NTF3, TNFSF13, PIN1, RAC1, PDK1, ANXA1, MMP9, MRTFA, NAP1L4, MCAM, TACR1, PIP5K1C, EPOR, CCNE1, BMI1, FGFR1, BAX, RET, ACE, FTL, AGO1, FN1, WNT3, PTHLH, STC1, TEK, CCR6, TNFRSF10B, TP53BP1, RHOC, IL1RN, MAPK14, CCL2, MAPK1, NTS, BMP4, MELK, TET2, KMT2D, IGFBP3, S1PR1, JAK2, FGFR2, CD9, TBK1, ESR1, KDM5A, ZNF423, ILK, FOXP1, CCR2, KRT8, TNFRSF10A, RNF8, CLDN6, CSNK1E, EHMT2, APOE, MCL1, SOD3, CAV1, PRDX3, FLI1, HSPB1, TGFB1, EZR, S100A4, TBX3, MVP, LGR5, TRIM59, ZEB1, TGFBR1, TARDBP, MYOCD, KCNMA1, TOP2A, TET1, FYN, ABCB1, PRNP, CD276, LGALS9, GNAS, MAP1LC3B, GJA1, TCF7L2, APC, ERAS, NUMB, AHNAK, HLA-B, TRAF6, UHRF1, SLC2A3, HOXB4, CDC42, HES1, F11R, FOXQ1, SOX5, SP7, ESR2, HSPA4, ANXA2, SELP, TET3, LRP8, ERBB4, ITGAL, RSPO3, PTEN, LRRK2, FOXA1, E2F2, RUNX3, SLC5A5, LOXL2, WNT3A, SDCBP, LGALS3, GATA3, CDC25C, IRAK1, CHUK, WRN, RAB27A, XRCC6, PROCR, THRA, RASSF1, A2M, CALR, PODXL, CTNNBIP1, IGFBP7, GATA1, GATA2, PRKAA1, TP73, CCL20, EFEMP1, BTK, TNFSF13B, ODC1, UBASH3B, IL12B, VCAM1, CYP2C9, RXRA, NT5E, IL1B, CGA, HDAC4, IDO1, IFNB1, GDF15, RUNX2, FXYD5, MKI67, CXCL1, DEPTOR, CDT1, IL2RA, VTCN1, EPHA3, GRN, CD47, HIF1A, TSPO, BUB1B, ADAR, SLC34A2, PTN, VWF, PLP2, DROSHA, RARB, BTC, ANXA3, RNF2, GREM1, IL3RA, NODAL, DICER1, PTPN11, SETDB1, HDAC2, NOS3, ELAVL1, PRKAG2, PRKACA, MME, ZNF703, ZNF217, ACTA2, SMYD3, KRT19, DNMT3A, IDH1, ITGA5, GATA6, STAT5A, AXIN1, RPS6KB1, NOS2, FAS, GATA4, E2F3, RAD51, BID, H2AX, PTK7, PADI4, LOX, SMO, F2R, MAP2K1, STEAP1, CDK4, IL12A, ITPR1, FTH1, LEPR, TFAP2A, ID1, PRMT5, CBS, PDLIM1, CXCR1, WNT2, ATF4, CALCA, KITLG, ITGAX, MAPK3, NFE2L2, JAG1, SATB2, S100B, LEP, KAT2A, INPPL1, MSX1, ALPL, CCND1, TNFRSF1A, CDKN2A, HBB, DIABLO, NOTCH4, IGF2, OGG1, PPARA, THY1, NOTCH3, PAWR, BCL2L1, UGCG, GLI1, CERK, FOXD3, RB1, OPRM1, BECN1, DLL1, ARID1A, ELANE, SOCS3, MDK, ADM, SOD1, IL13, PAX6, CEBPD, BNIP3, DNMT1, CSPG4, TUNAR, ADORA2B, ITGB3, NPM1, MAP3K1, SDHC, LRIG1, CXCL5, GDF2, ULK1, FMR1, WNT4, EGFR, ACBD3, SIRT1, GNL3, CD44, HMOX1, FBXW7, GMNN, H2AZ1, ORAI1, HMGB1, SMAD2, POU5F1B, RAPGEF3, PGF, PIWIL1, CD34, IQGAP3, FOXO1, TAC1, NFIC, MGMT, MMP2, TIMP1, WNT11, HSPD1, CD109, HOXA11, ROBO1, KDM2B, COL1A2, PALLD, TAGLN, FGF5, KLF9, TLR9, GPR55, NANOG, ADAM12, PLAU, CPT1A, MAGED1, GABARAP, TLR4, CXCL3, CAMP, COL1A1, LGALS1, SALL4, ABL1, EDN1, BIRC5, DLK1, UCP2, ENG, AGO2, APLN, NRP1, PHB1, PROX1, NR4A2, RBL2, HSPA8, PLAUR, FANCL, CSH1, CHI3L1, TAB2, EWSR1, CXCL8, NOS1AP, DDX43, PPP2CA, TBXT, METTL3, MSX2, RELA, LILRB2, BRD7, NLRP3, PDGFRB, ZFX, TUG1, FLT3, MBNL1, KL, ANGPTL4, HAVCR2, APP, POLG, ITGA6, CD24, DCN, HLA-G, LDHA, TLR3, LAMB3, BCAP31, IL17B, PRKDC, TWIST2, CYBB, ITGB2, MAPT, HDAC5, MAP3K14, CDH2, TLR2, IKBKG, PCBP1, CDKN1A, VTN, HSP90AB1, ALOX12, NR2E1, MECP2, EFNB1, E2F4, CDCP1, CHD4, IGFBP4, MAPK9, GHRL, JMJD6, PIK3CA, EPHB2, FOXO3, LTBP1, TMPRSS4, TNFRSF10D, CDKN2B, GPRC5A, CD63, UCHL1, PRDX2, COMP, CEBPA, NF2, LMNA, PFKM, NMI, CASP8, SETD2, IL27, STK11, CTNND1, VCAN, FBLN1, MBD2, ADAM17, FAP, F8, IL4R, GJB2, ACVR2B, BAG3

Column: mmc1.xlsx-Table_S4-Unnamed_2
Caption: Supplementary data 1
Genes (65): RELA, ESR1, IGF1, AHR, NFE2L2, CXCL8, ADIPOQ, RHOA, ICAM1, IL6, TP53, CCR2, INS, LEP, PIK3R1, CD44, IL1B, IL4, FYN, MAPK8, MYC, EGFR, APOE, CYP19A1, NGF, PTPN11, NOS3, CYP2C9, IDO1, GATA3, FOXA1, SHC1, ATF4, IL17A, GDNF, BRCA1, WNT5A, SP1, ANGPTL4, PTK2, IGF1R, IL13, TNF, APOA1, TFRC, JUN, STAT3, IGFBP3, NGFR, MAPK14, AKT1, VCAM1, CCND1, CXCL10, CDC42, HSP90AA1, CCR5, LRP8, NTF3, KEAP1, PRL, CPT1A, AR, CAV1, IL10
